Paper: PMC7189600
Gene lists read by software from the paper's tables and supplementary files (Rummagene). Names were converted to human gene symbols, whatever the organism studied; row order is not kept.

Column: 13287_2020_1677_MOESM2_ESM.docx-0-Unnamed_0
Caption: A selection of **2**  Additional file 2: Table 2. Expression values and ratios for detected soluble factors in ASC/iASC secretome
Genes (61): TNFRSF11B ICAM1 LIF SPP1 CSF1 CD14 SIGLEC5 CXCL1 CCL3 GDF15 IGFBP6 CXCL8 CCL13 TYRO3 CCL2 TGFB1 CCL27 CCL4 IGFBP4 DKK1 CXCL9 CCL8 IL6 VEGFA CD40 TIMP2 EGFR IL33R IGFBP3 HGF SERPINE1 CXCL12 ANG CCL5 IL1B IFNG TIMP1 IL6ST IL2RB VCAM1 CXCL10 IL15 CXCL5 PLG IL23A ENG TNFSF14 SHH PLAUR TREM1 CXCL16 FGF7 CCL7 FLT1 FST FAS AXL KITLG CTSS IL2RA MIF

Column: 13287_2020_1677_MOESM1_ESM.docx-0-FACTOR
Caption: ELISA detection threshold at varying levels of intensity in all ASC samples (Additional file **1**)  Additional file 1: Table 1. List of detected soluble factors and their molecular function in ASC/iASC secretome
Genes (63): IGFBP6 CCL7 DKK1 VEGFA SERPINE1 IL23A PLG CD40 CTSS EGFR ANG VCAM1 TNFRSF11B CCL2 SPP1 IL33R CCL4 TYRO3 CD14 CCL27 IL15 AXL HGF CXCL1 CXCL16 TIMP1 IL2RB TNFSF14 CXCL10 CXCL5 IL2RA IL1B ICAM1 TGFB1 IFNG CCL5 KITLG IGFBP3 IL6ST FST ENG MIF CXCL9 GDF15 SIGLEC5 LIF FLT1 FGF7 TNFRSF1B CXCL12 FAS CCL3 CCL8 SHH TNFRSF1A PLAUR CSF1 CCL13 TIMP2 CXCL8 IL6 IGFBP4 TREM1
